Paper: PMC12627816
Source: Rummagene, which extracts columns of genes from supplementary tables. Genes are given as human symbols even where the study used another organism, and not in the table's order.

Column: 41598_2025_Article_12240.nxml-Table_2-Indicator
Genes (10): BBS9 C12orf57 C2 C3 C4A C5 C7 C9 PLAC8 SUPT20H
